Paper: PMC10951235
Source: Rummagene, which extracts columns of genes from supplementary tables. Genes are given as human symbols even where the study used another organism, and not in the table's order.

Column: 43856_2024_454_MOESM1_ESM.pdf-2-Markers
Genes (6): CD8A, FAS, NCAM1, KLRK1, CD38, CD4
